Paper: PMC3278922 (part 15 of 18)
Gene lists read by software from the paper's tables and supplementary files (Rummagene). Names were converted to human gene symbols, whatever the organism studied; row order is not kept.

Column: srep00264-s3.xls-Supplementary_File_14-Non-TNBC_vs_HER2-Positive
Caption: Supplementary InformationSupplementary_Datafiles_excelsheets
Genes (2148): JMJD8, COXFA4L3, COLEC12, SRI, CNKSR1, FAM222B, IFT43, MTERF1, SPOCK1, RNF14, RPS27L, UBE2B, HSD17B6, SLC35D2, AP1M2, ZKSCAN7, TM6SF1, SFXN3, UBE2H, POLM, DGKQ, USE1, HDHD5, ARHGEF6, CCDC30, MZT2A, HEXIM2, CALCOCO1, UBOX5, USP3, BLOC1S4, ARMCX2, NAA38, ZCCHC17, MTHFS, MREG, KIF5C, GAK, TMEM186, USF2, ESYT1, SPRYD3, ELP2, MEN1, MYL6B, MBD5, PANK4, RNF215, COG7, BORCS7, AKR7A3, SORBS3, SMIM14, CCDC71, FKBP10, CHID1, CAPN15, TXNDC15, CNPPD1, RABL2B, NOP53, AKR7A2, NFX1, FOSL2, PIH1D1, RPP25L, PLAAT5, AP2B1, BCS1L, PCOLCE, TRIM67, SLC39A3, GPC1, EID2, CDK12, ARPIN-AP3S2, ELAPOR2, EFS, MYL5, IRF2BPL, KRT19, RSRP1, TMEM54, MAPK8IP3, CFD, SPAG16, GLUL, MAGED1, TMEM115, ABHD3, LPCAT4, RABL6, RARA, HOOK2, IRF2BP1, POFUT4, DNAJC18, SLC66A2, TOR1B, E2F3, GLCCI1, PPP2R3B, HHAT, TMEM203, NKAIN1, SFXN2, AIRIM, SOWAHC, KMO, SELENBP1, SMUG1, PHF13, UGDH, DGCR6L, SIPA1L2, ZNF395, SMIM12, LGALS1, PPCS, HLA-DRB1, RPS8, GADD45A, NUP93, F8, CIITA, ZCCHC3, SNX18, ACBD4, ZFAND4, PNISR, MORN4, CZIB, CD63, ZNF524, DCTN6, IL6ST, NHERF1, CCDC159, SLC61A1, CCDC126, PLA2G4A, WNK4, UBXN1, TLNRD1, FAR1, DNMBP, RANBP3, IFITM3, RARB, ZNF428, RASSF5, PMM1, INPP5D, TBC1D25, PXYLP1, NOP14, REPS2, IGSF8, MET, NICN1, ZCCHC10, RPS29, SNX4, GOLM1, ARRDC3, SACK1B, FBLN1, KLHL23, SUMF2, RAB13, ZNF513, IFI6, RALGPS1, DYNC1I2, ZNF486, PPP6R2, RMND5B, LY75, TCEAL1, DIP2C, PPM1M, SCIN, CRELD1, SLITRK6, STRN4, MAPK6, VGLL1, ORAI2, FBXL17, MRPS34, SLC16A6, MICU1, GATA3, ECI2, RPP14, ANTKMT, RPL41, GNAI1, CLCN6, PDGFRL, PHF7, TMEM42, SNX9, HSPA4L, GNA11, UBR4, ESRRA, MTCP1, SRR, COQ4, EMC4, GGA2, SAT2, SH3BGRL, LYN, RNF135, PYGO2, RRAS, QNG1, MARVELD2, METTL21A, RHBDF1, BAD, CLBA1, RNF170, SHFL, ACER2, ZNF205, TRIM36, EML2, IFT46, SIGIRR, WDR13, PTPRA, AP1AR, KYNU, RASA4, HMGN5, LYRM9, CYTIP, L3MBTL1, STX2, TXN2, ANO1, ZFYVE19, HAAO, ACBD6, SLC48A1, ERP29, WDSUB1, PRRG4, USP30, DMAC2L, SCAF4, MLEC, EIF5B, MCOLN1, CCDC183, ZNF324, HPS6, ARMC7, PCSK6, PTGES2, MRFAP1, FAHD1, PHLDB3, DHRS12, PRIM2, MPV17L, NENF, FLNB, RETREG3, TMEM144, AZGP1, NUP155, TRAK1, NRSN2, MECR, ATPAF1, GATB, LAMA3, MARVELD1, CCN5, VLDLR, ACTR5, HEXB, CIAO3, RFK, RPAIN, EOGT, VPS16, RREB1, ARLN, ALYREF, ZNF839, USP35, FN3KRP, ZNF141, LMF2, ARHGEF35, HDAC5, BCL2L12, TTK, TSPAN13, EIF4A3, ITGB5, ERAP1, GSTT2, CYB5R1, ZFAND2B, CCDC137, TBX3, DGCR2, PDE1A, UTP3, NUDT16L1, AMMECR1, WNT9A, ZNF829, C4orf36, TPPP3, TMEM181, CHST15, AFF4, CXCR6, EEF1AKMT1, PPP1R14C, CYBRD1, DHDDS, RFC1, DNASE1L1, HACD3, PTPMT1, B4GALNT4, LRRC47, CLCN5, SHISA4, PIGH, GPAT4, GABRP, DRC8, CPLX1, TRIR, YIF1B, RNF25, BSDC1, GLUD2, NME6, TMEM223, NUCB2, DRC9, ECSIT, VIPR1, IL20RA, DXO, TP53I13, FAM47E, DLC1, ZMAT5, RAB28, LRSAM1, ASCC3, SLC27A3, PMVK, FRG1, DMAP1, UBL7, HDDC3, NT5C3B, CYB5D2, SH3BGRL3, SARAF, CELSR2, PROM1, AMFR, PIK3R1, MTARC2, ARL17B, NAT9, LSM12, SLFN13, EFHD1, SALL2, OSBPL1A, SLC39A9, MUCL1, PINK1, CARD19, TPRG1L, DYNC2H1, MTUS1, TMEM222, LLPH, ABCA3, ABLIM3, ASB7, SIRT7, DCAF10, AKR1C3, COASY, DCAF16, MIGA2, IER3IP1, KIAA2013, MTFR1, PNRC2, GRWD1, MED29, HCFC1R1, SYNE4, CCNJ, FLYWCH1, FNDC4, CCDC106, HSD3B7, TDRKH, ABHD2, PLEKHJ1, SIRT6, HNRNPUL2, EPOP, CFAP36, TXNL4A, CIB1, TNIP1, ZBTB4, PARP15, MRPL57, TCEAL4, ECHDC2, SLC5A3, PER3, SVBP, FLYWCH2, CUEDC2, TWSG1, TCEAL3, SYTL4, PNKP, PARK7, TMC4, MEGF8, FAM86B1, RDH11, COPRS, KRT10, IFIT1, TMEM91, ZNF483, BCL2, SPHK2, SLC1A2, MNMIP1, RITA1, KRT7, TWF2, RASSF4, APBB1, HIRIP3, MDH1B, SDF4, CPA4, SDR39U1, FBXO2, TRIM52, DMXL2, EGFLAM, NUDC, CHD7, RAMP1, PDZK1, C6orf47, PPP1R37, TCTA, MDP1, PTGES, IRX5, PCED1A, CRYZ, MRPL10, NAB2, INTS12, TBCA, PRRT3, METTL2B, IFT57, C4A, SPSB3, H1-10, GASK1B, TDRD5, PTGR2, COPG2, DDHD2, CCDC57, RHOBTB1, MT1E, LAYN, CLCN7, GLRB, SCRN3, RXYLT1, FBXO36, SCN1B, SPIN2B, CROT, ELMO1, MED25, RALBP1, PRAF2, NOTCH2, ZNF692, SNUPN, INPP5K, WDR31, PRR13, FBXO25, AP5S1, SLC19A2, MRPL24, INO80E, PIERCE1, VPS26B, ARFGAP2, JCHAIN, CST9, CD302, USP20, ARSG, METTL23, RTN4IP1, GLYR1, INTU, NSMCE1, NDP, PYM1, VMAC, LYRM7, STK16, OVCA2, BLM, KLRB1, GPS2, CXXC1, SOX11, ILDR1, STXBP2, SERINC1, BLOC1S1, PRKRIP1, SYNJ2BP, ACYP1, PDE7A, IKZF5, SUPT5H, ATL3, ZNRF3, ABCG1, ZNF79, POFUT1, DNAJC1, CORO2A, NME4, CYB561D2, BLVRA, ADAMTS15, AHR, BEX3, CDKL1, TIMM50, CBX4, DDX55, ZNF766, IPO5, LYPD6, EOLA2, TTC9C, CSNK1A1, COX8A, GFRA1, MMP11, ZNF181, CCDC102B, ZNF875, CDON, ZBTB22, BANF1, SNRNP35, ELN, AMN1, DDI2, NACA2, COTL1, CGN, PEX11A, WFS1, UBXN11, SEMA3F, TMEM141, ZNG1F, MBD1, DCTN4, OTUD7B, SART1, KBTBD3, SAMD8, TSPAN3, PIM2, CCDC117, MYB, ARAP1, CA12, MRPL53, MLPH, PLCD4, CHRNA9, CCPG1, BCL2L2, PEX7, RNF126, ZNF174, LZIC, STK25, CENPI, XRCC1, PLA2G6, NDUFA11, CHAD, LOXL3, ERLIN2, NINL, ZNF568, PPP1R3C, COL8A2, SMIM19, TRIM41, REX1BD, H2AJ, ZNF579, FARP2, TRERF1, GAS6, CES4A, ZBTB48, MMP7, GRPR, TRIM45, ATG101, ZNF783, GPR174, SMDT1, EDF1, TBL3, NME3, RASEF, ZNF688, PRRC2C, SLC15A2, ZNF93, ZNF787, TINF2, CHMP4B, ZNF619, CDK20, VPS18, ZNF836, CBX7, ZNF329, FBXO44, CCDC170, PLCG2, TTPAL, IFT54, ZNF684, P2RY10, BFAR, CCDC141, RXRA, GABARAPL1, RABL2A, NUBP2, ARHGAP25, BMPR1B, EAPP, CCDC43, NBR1, OBSL1, ASAH1, MLST8, HSD17B14, BIN3, FIS1, DAAM2, TELO2, BTBD19, GJC3, SERINC2, FITM2, KLHDC9, RPL36, CLSTN2, MANBAL, PLAAT3, YJU2, RUFY2, ZER1, CIC, NR1H2, RAB17, SUGT1, PMAIP1, CCNB2, BCAT2, CYBC1, MRPS26, B3GALT6, MPC2, DNAJC25, CTSF, VASH1, CDIPT, RAI2, ZNF581, DNTTIP1, GTF2H2, EHBP1L1, PLEKHG5, DVL1, ELOF1, SH3GL1, ATG5, COQ6, PNPO, POP5, EFNA4, RAB11FIP5, FAM219A, NPHP3, CXCL8, ANKS3, ZBED8L, MTHFR, ADIRF, YIF1A, GTF2I, WFDC2, RNF24, DNAL4, MSI2, TSLIG2, SYDE2, ISOC2, TEX10, SEC24C, C4B, CRADD, GPX1, CHCHD1, SUGCT, PAIP2, TPRG1, NECTIN1, ZNF644, CCR2, IDNK, HMGA1, HOMEZ, SNX7, ZG16B, NFE2L1, UNC119B, DUT, SERF1A, GDAP1, TLDC2, ZCCHC24, MXD4, PAFAH2, ASL, SCUBE2, GDF15, LDLRAD4, DOHH, DPF2, RHOT2, SPATA17, BUB3, FZD8, MBD3, DHRS1, PSMD9, CCDC61, UQCC2, ARHGEF10, DCTN3, SAP30BP, RGS3, CCDC24, TNFRSF17, OXLD1, GTF2IRD2B, KLHDC2, TEAD1, ABRAXAS1, GSE1, CELSR1, DNAL1, FAAP100, SUSD3, RNASEL, CD99L2, MCRIP2, PIGV, NTAN1, IK, AIFM2, PTPN18, FBXL7, NDUFB6, C10orf88, GTF3A, PRDM1, RARRES2, MPPE1, COPS9, CDPF1, ZNF567, NME5, EFEMP2, LIAS, NAPA, ZNF337, ASB13, ZFP36L2, ANKRD6, VCF1, SMARCE1, TTC8, CCDC74A, SURF1, TFCP2L1, WASF3, TCEAL9, FRS2, ZWILCH, CSAD, LNX1, BTD, CNEP1R1, THOC6, OAZ1, KTN1, BMP8B, ZNF740, SPATA18, RAB7A, MRI1, VDAC3, CNOT8, PLPP5, TMEM39B, DENND6B, TBC1D7, TMEM184C, GLTP, KCTD21, GNPDA2, LBR, ZNF552, GRAMD1A, SLC27A2, POT1, ZNF814, POLD4, PDPN, RSPH1, RETREG1, SIAH2, STK38L, SH3BGR, KIAA0232, CRELD2, C9orf85, UBALD1, NUP62, GNS, NFKBIB, RHNO1, WBP1, CHTF18, CAP2, GPATCH3, ZNF417, DCAKD, LRRC8C, NDFIP1, SMIM11, FGFR3, NUPR1, MAPDA, CFAP69, KIFC2, BCL7C, CRYL1, GPKOW, KLHL42, IPO13, NDUFA8, NSA2, ZMYND11, HS6ST1, ABTB1, ARL8A, EEF2, STOM, SGCB, ARNT2, ZFAND6, DTX3, MDM2, CCDC85B, ADPRS, UBE2F, NAA40, PKIB, SMARCC2, H4C6, TLR6, SEMA4F, LYPD6B, HAUS1, ARHGEF37, BLOC1S5, TSPAN5, UTP14A, ZNF517, ZNF487, SMIM29, GPN3, GLT8D1, TMEM187, LYRM2, MAPK3, PRXL2A, UBIAD1, ATG4D, ALKBH7, DHX16, JAML, NECTIN2, IFT38, C3orf18, TUSC2, PAQR4, AHCYL2, GTF2IRD2, TMEM205, LAMB2, SLC30A8, C5orf24, ACVR1B, C1orf226, PLD1, TRIM56, APPL2, TECR, FAM221A, CHMP2A, MEGF9, S100A9, KCTD13, KIFBP, BABAM1, CRAMP1, KIAA1191, ZNF543, SLU7, HIVEP3, MRPL49, DPCD, CARF, SSNA1, SLC7A8, EFNA5, PCBD1, HPN, GSTM4, XPC, DDB2, UNKL, DTWD1, ANAPC16, KLHL12, PGAP1, CENATAC, CREB5, ALG12, SLC30A4, HAGHL, DCUN1D3, KLF15, BBOF1, TMEM67, NMRK1, FAM114A1, TTC13, DCTN2, CHKB, DOP1A, RAB2B, ANKRD13D, HEXD, SLC39A11, NOAZFP, CD180, ZNF830, H1-0, NECAB3, SERPINB6, MIB2, PCIF1, ANKRD11, AHI1, CAVIN1, RAB5C, BEND3, PDE4D, ABAT, HPGD, AAMP, DHPS, ARHGEF40, TUBG2, RABEPK, ERICH1, AUTS2, SIRT2, CISD2, CLN5, OAS1, INAFM1, CSNK1G3, TCTN2, MAN2B2, SYBU, DUSP14, ITGBL1, MINDY2, PTK7, NDOR1, FCGRT, NUDT18, PRMT5, FNIP1, URM1, DNAI4, RILPL1, DNASE2, MAVS, TMEM50B, METRNL, TMBIM4, MOCS2, CCDC149, STOML1, ZNF358, APBB3, MFAP1, DAPK3, GNB1L, INHBA, SH3BP2, HGD, TMEM259, TMEM230, KDM7A, CIPC, SLC4A8, SUOX, EML3, NUDT16, TRIM32, SLC30A9, HCAR1, SMARCA1, FBXW4, ECI1, SLC7A5, SLC22A5, TMEM45B, KAT5, AIG1, GMPR2, RAB40C, BSPRY, SMPD1, TRAPPC1, TENT5B, PPP1R26, ZFP69, GSTT2B, CD34, ZC3H12C, EXD3, LEPROT, STK11IP, STPG1, SRGAP1, UROD, SYNPO, FNIP2, KIF23, ZC3H10, PHACTR1, MAGED2, CNTROB, ARL13B, GTF3C5, GPR108, ARL3, NMT1, JDP2, KIF3A, CAPN8, DGAT1, CHCHD5, ZFTRAF1, JAK3, CACTIN, HIF1A, AKIP1, IFT81, PPT1, PHETA2, NIPAL3, FOXO4, DNAJB2, SMN1, TMEM94, PPP2R5B, MKNK1, FAM89B, CERS5, CCDC28B, GTF2H5, SLFN5, RFX7, HSD17B8, TMEM125, FURIN, RNF167, IFT70A, E4F1, PODN, HOOK1, SCCPDH, TMEM200B, KLF13, SNRNP25, SLC35A4, DNHD1, RRAGA, ATP5IF1, NUDT9, ZNF396, FAM234B, SIRPA, H3C1, CDC23, MR1, CDK11A, WDR47, TNIP2, LRPAP1, NINJ1, ERCC6L, NDUFB8, CNTLN, FKBP2, TUBA1A, GTF2F1, AK1, DYNC2LI1, RABEP1, IFT52, FBXL2, ARL1, RPS6KA6, ADAMTS9, PEX10, ZSWIM1, KATNAL1, ZNF785, GAMT, RAB5B, RPF1, SDF2L1, SCO2, TMEM26, TMEM129, MOAP1, LIN37, KIF12, SYMPK, PDIK1L, CAPG, ZKSCAN4, RTTN, FANCB, POLL, CYB5D1, FGFR1, SERPINI1, SURF2, SLC25A13, SCRN2, EID1, ZNF668, ASPSCR1, CCDC163, DISC1, PAFAH1B3, FEM1A, CEP290, MED11, FAM161B, TFE3, PADI2, TRIM5, MUL1, TEF, ATL1, OSCP1, SPOPL, ATP10D, DEXI, IFI27L2, TTLL1, MED13L, ALDH6A1, IYD, MCRIP1, ARMCX1, TUBGCP6, IFT122, CDK5RAP3, DCPH1, A4GALT, CALHM2, HACL1, PTPN2, ETV4, VPS39, SPR, SLC60A2, ZNF768, PNRC1, ARAP2, ZNF160, ERBB3, GLUD1, PRKCD, GSTM2, FAH, C20orf96, EYA2, ABHD14A, ZNF580, CACNA2D1, NRK, SPIN3, TESMIN, ANKLE2, VPS29, TMEM44, CANT1, BMPR2, GFER, CBL, N4BP3, CCSER1, IPPK, WDR83, ETNK2, BTBD1, CERS6, CLU, GUF1, PREX1, AMZ2, SLC4A7, CEP128, CST3, ZC3H7B, HADH, C9orf78, ARMC9, CUTA, ZBTB21, MYADM, NDUFA13, CKAP2, ZFYVE27, EXTL2, GTF2E2, FAM174C, PEX16, PAM16, CMBL, PRRG2, ARFIP2, DYNLT3, G6PC3, DPP4, PAGR1, ZNF585B, CNOT6L, PHLDB1, CCDC74B, BCL11A, LRP2, TMEM128, DMAC1, DNALI1, GDPGP1, C1orf35, QDPR, RAB33B, ARHGAP35, SORD, RPL21, CHMP6, AMT, PLAC8, THSD4, SCYL1, GADD45B, IRF9, PAXBP1, CLEC11A, CAPZA1, KIF18A, GOLGA7, TRIM35, MICOS13, SLC68A1, NUDCD2, FADS2, STX4, FUZ, MICALL2, TMUB1, FAM110B, SLC24A3, H2BC18, WDR90, VTI1B, CARHSP1, AAAS, SMPD4, VPS4B, LRRC57, NEIL2, HDAC3, HEBP1, USP6NL, CCDC12, PISD, MCRS1, TMEM9B, MXRA7, CYSTM1, GCDH, CROCC, CDC27, SEL1L3, EPHX4, ZNF83, GAL3ST4, ZBTB45, MTMR7, MAPRE3, GANAB, URGCP, ZBED1, MGMT, SWI5, CHST10, HDAC11, COMP, GLRX5, KCNK15, FNTB, FXR2, OTUD5, PHOSPHO2, DNAJC14, APMAP, RHOC, FSIP1, NMNAT3, FAM50A, MAX, RAB21, TUSC1, ZSWIM8, AURKAIP1, ARMC5, RETSAT, MTMR10, NKX2-3, PAQR7, SIX5, PARP3, PPFIBP2, TTC36, TMEM106C, C1orf122, PCGF1, CIMAP3, ZBTB47, TOGARAM1, HCFC2, NEK9, CASP6, COQ7, RAC3, SRSF9, ISG15, GPATCH11, ACOT1, SOCS2, TM2D1, HNRNPA0, OVOL2, IGF1R, SCNM1, DUSP6, PEX5, DNAJC12, PSEN2, C1orf21, HSDL2, EHD2, CDK7, SAMD13, PFDN6, AXL, BOLA1, DRC3, ZNF587, LETMD1, SFXN5, EFCAB13, PLA2G12A, STK32B, NR2C2AP, RETREG2, RMDN3, LZTS2, STBD1, IFT140, OCIAD1, MRPS18C, ZNF304, LIN52, LMNB1, ANKRD42, MBOAT1, JMJD7, LMLN, DHX58, ATXN7L3, ENGASE, ANKEF1, ELP6, ATXN3, CCDC28A, COQ8B, CYP4B1, ATP6V0E1, ZXDB, ZNF593, TREX1, SNAP29, ASTN2, RRM2, HSPBP1, NUCB1, LETM2, CDK5, BKGD, IL11RA, ZNF441, SRSF4, NDUFA5, TIMP3, DHRS4L2, PICK1, CLGN, BNIP3L, SSH3, RESF1, COA3, CEP20, ZNHIT2, PNKD, C1orf216, C5orf15, TRAPPC3, BOD1, NCOA5, MINDY1, TMED4, IGFBP2, NISCH, MPHOSPH8, FSD1L, MAN2C1, FBXW9, RAPGEF5, ALKBH6, RIMS4, RNF145, WDR35, FBXO21, MTMR11, PRKAR1A, PSAT1, NANS, ASH2L, HPGDS, CYTH2, UBXN6, STX5, FIBP, ITPR1, BCKDHA, RHOA, STK36, HK1, FAM171B, ITPK1, WBP1L, NDUFAF8, ZNF430, TP53I3, SLC30A5, C1orf198, SLC26A11, GATAD1, LDB1, NCSTN, BMERB1, RASSF8, JOSD2, DNAJC19, LCMT2, PGS1, RUFY1, CMTM8, POLD1, PEX11G, GLI3, NFU1, ZMYND10, RAB3GAP1, ANAPC11, PNPLA2, TM2D2, RSL1D1, KCTD3, SMOC2, ZNF629, PTMS, ALG14, NDUFC2, DDX51, ARL5B, GRK5, ETF1, EMP2, FMN1, MAU2, KAT2A, PCDHGC3, PRSS23, CCDC34, CC2D2A, ELF5, NHP2, TBC1D10A, TBCB, MLLT1, PRSS8, GKAP1, ZBTB7A, MTREX, NUDT12, AMDHD2, AGBL5, LANCL1, YPEL1, CFAP410, PROCR, CAPRIN2, PIGB, EML4, PBX1, BPGM, NSUN4, FAM76A, DCAF11, ATXN10, TBC1D17, TMEM80, HEMK1, EIF4EBP3, RICTOR, ANKZF1, RELL1, CYP20A1, LPIN3, ZNF320, KCTD2, TNS2, THADA, ATP13A4, GRIPAP1, CCDC78, TPBG, MPND, RFNG, NUFIP2, ELP1, DMWD, CPLANE2, GRHL1, C12orf57, CALM3, HEXIM1, MED17, FSTL3, S100A8, DYNLRB1, NUAK1, MIGA1, FBP1, ITGA4, DUS1L, KCTD17, PYCR2, DNLZ, SULF2, NCBP2, SH3BP5, GMPPA, NELFA, GNB1, ZNF219, KIAA0319L, ATG13, GINM1, ITK, RTN4RL1, LDLRAD3, ARL16, NAT14, SMN2, BBIP1, RAB8A, MIF4GD, DHRS7, ACP2, PXMP2, EVL, SPOUT1, HMGCL, ZNF446, COX7A1, KDM6A, MTRFR, RAB35, GOLPH3L, KIF3B, LMX1B, GUSB, ZNF397, STX8, SELENON, HIGD2A, OS9, THAP7, SLC35D1, NRARP, MYDGF, CBY1, H3-5, TXNDC16, BLCAP, SLAMF7, RARG, ADORA1, TRAF7, IMPACT, SGSM2, BAX, UGCG, MPDZ, DCUN1D2, CNOT1, RALGAPA2, METRN, POMGNT1, ZBTB3, SNRNP70, JUN, ZNF516, MED18, ATRNL1, NUDT2, TBC1D16, ABCC4, GJD3, PALM, BRINP3, EMC3, EVA1C, RPL22, MRPL20, TIMM13, FKBP8, MAST4, KDSR, PEX12, CINP, LONRF2, TAPT1, CD52, TRAPPC4, VSIG10, FAM185A, NFATC3, DHRS4, ABHD17A, AHCYL1, MPV17, INTS6L, GNPTG, TMEM107, CHRD, PABPC1L, KATNIP, UBTD2, NFATC4, TTC12, KIF13A, ZNG1E, GTF2H3, PIGT, CD2BP2, RHOB, FGD3, SRRM5, NMNAT1, SRSF5, CD9, XAB2, SOX12, MTX2, DDAH2, SLC35A3, ZNF415, FAM120AOS, CCDC91, TCEA3, STC2, ZNF44, TREM2, LPXN, MATN3, GPR22, IGFBP4, PPP1R1B, NABP2, FMO3, ZNF737, CAMLG, KYAT3, KCTD11, RGS11, PRR15, PGPEP1, MFSD2A, EIF2D, SGK3, WSB2, SLC25A25, FUT8, LETM1, TSPAN31, OGFOD3, ERF, IFI35, DOLK, NAT1, ATP6V0A1, MYCL, EIF4B, SDC4, DNAJC4, IKZF1, RUNDC1, FRAT1, USP33, NPNT, TMEM234, EXD2, MYG1, VKORC1, MICAL3, TUBE1, CCS, COQ10A, MRFAP1L1, EZH1, ADGRB2, NCDN, FCRL5, ROGDI, IDUA, TRIM23, TMEM9, P4HA3, VPS28, HECTD3, ZNF287, CERCAM, LCMT1, TRIM8, TRIAP1, SLC46A1, COPZ2, XTBD1, ACADS, WDR54, PCBD2, RNF187, C18orf32, PRR4, MAEA, HERPUD1, BBS2, SAR1B, ST7L, CDC50B, TRIM22, MPP2, THRAP3, LMO2, APH1B, AFF3, AMIGO2, MRPL16, GSDMD, SDHAF4, GSTK1, PLEKHA3, NEURL1, MZT2B, SGTA, TBC1D14, WDR45B, CDKN2D, CENPP, BAG1, BRK1, LENG1, SLC35E2B, LAMTOR3, TAB1, COPS7A, TMEM101, FBXO8, SMIM15, GOLM2, DNAAF19, PKN1, HSD17B4, PLEKHH3, MYO5C, PARD6B, UQCC4, HACD4, RPS19BP1, MAP1LC3B, SLC44A4, CASKIN2, ZNF444, CGRRF1, NPDC1, C14orf93, SIX2, CNPY3, DENND3, SLC7A6, TBC1D13, SLC25A43, B3GAT3, PIGR, ATG2A, VPS25, TTC39A, CHMP5, CD38, KLHDC8B, CGA, FAABTP, MKNK2, RBCK1, PKIG, MOSPD3, H2BC26, ACIN1, FRMD8, UQCC3, FAM204A, MUC16, AK3, IRS2, SERINC3, ORAI3, KDM4B, WEE1, FAM177A1, TENT4A, ZNF703, ACADSB, PXDN, ELOVL2, GJA1, CX3CL1, STK3, ELAPOR1, FCSK, NDUFA12, LTBP3, TLE3, HNRNPCL1, YPEL3, MRPS14, RAMP2, SNX2, TMEM179B, PLEKHA4, BHLHE40, SNX15, PLGRKT, ZFYVE1, GPR18, MCAT, KGD4, NDUFAF1, BBS4, KANK2, C11orf68, PPP3CB, CDK6, RILPL2, ZNF557, NOTCH1, FOLH1, BCKDHB, ACTR10, MORN1, SYS1, WAC, GPRC5A, STUB1, FECH, SPTY2D1, TATDN3, PNMA1, RAD54L2, ZNF90, ERBB4, CAMTA1, PGM5, THBS1, LRCH3, UTP14C, TIE1, RTF2, PIM3, HFE, KLF10, HORMAD1, SLC27A4, PURA, IVD, ALG10B, GRB2, H3C11, MACROD2, BBC3, IFT88, MACIR, C1orf210, RMI1, DDAH1, CLEC2D, SUPT20H, DDX23, OCEL1, PLPBP, ZNF747, SLC25A20, HLA-DQA2, NAA60, LRG1, PMPCB, CLK1, SAV1, SNRPN, ZNF239, ATG16L2, ZMAT2, ALKBH2, TM2D3, TMEM170B, EMC7, POLI, FAAH, PGBD1, VMA22, RAD51D, RAB30, ALAD, ANXA9, YEATS4, ZNF689, WASHC1, PROSER1, MEAF6, C2orf76, RHPN1, CPEB2, PCYOX1L, SLC7A2, FBXO10, TMEM50A, SH2B1, GPR137, SETMAR, LAD1, SLC29A3, VAMP2, ADCY6, FBXW8, PABIR3, ZNF776, NDUFB10, NT5C, C10orf95, MRPS18A, RNF7, PRDX5, PSMC6, LYPLAL1, C15orf40, PXMP4, LSG1, HAGH, FAM241A, ACACB, TMUB2, SLC27A1, EIF3I, ULK2, ANGPTL2, ZNF584, ST6GALNAC6, AHNAK, MAP7D1, UBE2J2, LRRC45, EOLA1, CNPY2, PPP4C, P2RX4, GTF2H2C, KCNA3, TBC1D9, SYT11, ANXA11, COX7B, TAMALIN, NGRN, ATAD3C, DLG5, CRTAP, NFKBIL1, EME2, NOMO1, DBF4, RFC3, CDK9, TMEM102, ATP5MC2, SLC39A13, COX18, NXPH3, MST1, FDXR, POU2AF1, AGTRAP, FAM174A, WDR55, EFHC1, TMEM219, KAT8, CDKN2B, CETN3, MED6, AIP, STAT6, C11orf52, DNAJB12, CIRSR, SERF1B, P3H4, ZBTB2, DPP7, FLOT1, CETN2, BTBD10, PPP1R15A, ELP3, TUBG1, UBE2K, RBP7, NAV3, QPCTL, DECR2, TMBIM6, ARL6, EXOSC5, HERC1
